Paper: PMC10636548
Source: Rummagene, which extracts columns of genes from supplementary tables. Genes are given as human symbols even where the study used another organism, and not in the table's order.

Column: kjim-2023-221.nxml--Gene_symbol
Caption: that have been reported to be related to cardiovascular disease through previous studies (see **Table 2**)  Previously reported SNPs related with cardiovascular diseases1CELSR2GORABPRRX1APOBABCG8TEX41CALCRLSPATS2LSCN10AFRMD4BSTAG1CCNL1XXYLT1SLC9B1PITX2EFNA5SLC27A6NUDT3VEGFACENPWTMEM106BCREB5SLC24A2a)CAMK1DSIRT1RBM20SORL1ATXN2FBRSL1SYNE2IRF2BPLRPS2ZNF507
Genes (32): ABCG8, APOB, ATXN2, CALCRL, CAMK1D, CCNL1, CELSR2, CENPW, CREB5, EFNA5, FBRSL1, FRMD4B, GORAB, IRF2BPL, NUDT3, PITX2, PRRX1, RBM20, RPS2, SCN10A, SIRT1, SLC24A2, SLC27A6, SLC9B1, SORL1, SPATS2L, STAG1, SYNE2, TMEM106B, VEGFA, XXYLT1, ZNF507
